Paper: PMC13533482
Gene lists read by software from the paper's tables and supplementary files (Rummagene). Names were converted to human gene symbols, whatever the organism studied; row order is not kept.

Column: elife-91792-supp3.xlsx-pedCD-TIME_92_Markers-Table_1
Genes (87): ADA, APOBEC3A, APOC1, ASPM, BIRC5, C1QB, C5AR1, CALHM6, CCL3, CCL4L2, CD14, CD163, CD86, CENPF, CHN1, CLEC4E, CLIC3, CSF2, CTLA4, CTSW, CX3CR1, CXCL10, CXCL11, CXCL3, CXCL9, CXCR6, DLGAP5, EREG, FCGR1A, FCGR3A, FCN1, FGFBP2, FGL2, FOXP3, FXYD3, GBP1, GNLY, GPNMB, GZMA, GZMB, GZMH, ICOS, IFNG, IL1RN, IL26, IL2RB, IL32, IL3RA, KLRC1, KLRD1, KLRF1, LCN2, LILRA4, MAF, MKI67, MS4A4A, MYBL2, MYOM2, NKG7, NUSAP1, OLR1, PLA2G2A, PLA2G7, PLAUR, PRF1, PRSS2, PTCRA, PTPRS, PYHIN1, REG3A, RORA, RRM2, RTKN2, S100A4, S100A8, S100A9, SCT, SERPINA1, SMPD3, TIGIT, TK1, TNF, TNFAIP6, TOP2A, TYMS, XCL1, XCL2
